Paper: PMC2575845
Source: Rummagene, which extracts columns of genes from supplementary tables. Genes are given as human symbols even where the study used another organism, and not in the table's order.

Column: v1.xml-Table_I-Cellular_Inhibitors_of_RLR_signaling
Genes (9): TKFC, CYLD, SIKE1, ISG15, OTUD5, RNF125, NLRX1, DHX58, TNFAIP3
